Source: Rummagene, which extracts columns of genes from supplementary tables. Genes are given as human symbols even where the study used another organism, and not in the table's order.

Genes (2189): TMEM106C, YOD1, CREB3L4, LRRK2, PPP1R3G, MED30, TMEM35B, RDX, GCNT4, CCDC87, NRG1, CHST6, OTUD1, SPATS2L, GSTM3, PLEK2, YAP1, MS4A7, SCUBE2, STAT3, COXFA4L3, P2RX6, WNT10A, GNG13, TMEM17, SND1, IGSF5, COMMD10, CCM2L, PHLDB2, ANXA1, CD163L1, PHLDB3, KDM4B, ACSBG1, TGM5, IFIT1, TRIB2, APOL6, ZSCAN31, SGTB, LTBP2, LRFN2, COMMD3-BMI1, IGFALS, PRNP, SP100, LTB, TRAPPC9, RAB11FIP3, SH2B3, LAMA1, POU4F1, SLC52A1, COL11A1, HPN, ZNF512B, HOXC4, QPCT, CENPA, MOB3C, ANXA8L1, CD74, PLCG2, SKP2, SCN4B, RAB24, FSTL1, FFAR2, CYTH3, SLC4A10, SOD2, KIAA1549L, IRF1, SPATA20, ZFHX2, MICALL1, NXPH3, KANK4, SOX2, SMCHD1, DLG2, CCN1, SPATA18, AGPAT4, TMEM121B, SRPX, SNX7, SCPEP1, SPIN4, C1R, SRPX2, TAGLN, KRT6B, PLEKHM3, NKAIN1, AMBP, GAREM2, BTG3, SYCP2L, VRK2, MPZL1, VAMP5, CIMIP5, MEIS2, GBP3, SHROOM2, RASAL2, BATF2, PER2, GABRP, CEP72, THBS2, LIN7B, LAMC1, LAMB1, SMAD6, SPOP, ADAMTS14, TGFB1I1, MX1, ABCC8, CMPK2, KCTD12, CFB, TMEM191C, SEH1L, PSORS1C2, RABEP2, PCSK9, PML, KCNF1, PGM1, MAP7D3, TMEM158, TFCP2L1, PRDM6, MREG, CFAP184, UGT1A6, KRT5, KLF13, NPIPB8, GATA3, NAIP, PDLIM2, DUSP10, TRIM16, HSD17B14, AR, COL4A2, SLC7A5, TNFAIP2, SLC6A20, HDAC9, PRRG1, PERP, BDH1, SNED1, KIFC2, OAZ3, COQ5, RGL2, SRARP, SELENBP1, CCL2, RNF224, RASD1, SLC66A3, MX2, P2RX5, GNG12, TRIM38, RNF182, CD109, WNT11, IMPA2, OAS2, AKR1C3, RGS2, BCO2, KCNJ13, CARD14, SDCBP2, ENTPD8, UGT8, PLAUR, HAAO, CFAP45, CLUL1, IL1R2, CCDC88B, CIMIP2A, WDR97, FAM47E, TMEM200B, CDHR3, TBX19, CSTB, EREG, GLUD2, GNMT, ADAM9, ADRA2C, ELK3, TRIM36, CRYBG3, AGRN, SMCO4, TGFA, DDX60, CDKN2A, HS3ST3A1, TRIP10, ZC3H12C, KCNJ11, COL6A1, SLC35F2, SPRY2, BTN3A2, GJA5, SMAD9, DENND2B, SPDEF, NCK2, ZG16B, NCAPD2, CBFA2T3, SOCS1, IL7R, ADA, CD58, NFE2L3, BMP1, EEIG1, ATP1A1, PKP2, LRIT3, SEMA4B, HAGHL, ITGAV, GALNT12, CRYL1, PRKD3, PNMT, PIEZO2, EGR3, MAP1B, PLB1, ITGB8, SEC16A, FAT1, ITGB3, TGFBR2, KLF2, SLIT2, RUSC1, SERPINB2, COL2A1, PLAU, SLC2A3, NPTX1, ANTXR2, SERPINB5, CFAP92, PLA2G4F, APOL2, RPS27L, PRLR, SPEG, LIPG, PLEKHD1, LGI2, FAS, EFNB1, CD83, XAF1, DNAAF8, EMP3, FGFR4, PHLDB1, FURIN, MMP13, CAPG, RAB38, NEBL, CFAP44, EME2, HS3ST1, HPS5, SMOX, IL11, PTGS1, KIF2C, WWTR1, EFCAB5, RNF19B, CLIP2, SLC22A23, C20orf204, PAPPA, TLE6, KIRREL1, ANTXR1, DYSF, DUSP4, MDH1B, HLA-G, RHBG, REEP1, ZNF396, S100A2, TRPS1, ZNF652, RAP2B, ZMYND10, ZCWPW2, WFDC2, CCDC74A, CASP14, PLEKHM2, CACNA1C, DISP3, MSLN, FHL2, CTSV, CTPS2, TRANK1, SLC35F3, HLA-B, IFI44L, CDC20, UBE2Z, APLF, FRMD6, METTL4, ZNF596, ANKRD1, HKDC1, PDP1, LMX1B, CDIN1, AFF3, PARD6B, COL14A1, FST, HDAC11, ITGA11, BCL2, LY75, SHANK2, PLOD1, CNIH3, GJB3, MAPK15, NME1, SLC7A11, SAA1, NAV1, PLIN5, ULK4, ITPR3, TBX2, ATP2B4, SNX2, ADAM17, RTL5, PDGFRB, DCPH1, ANKRD2, MAFA, BMP6, CACNG4, ODAD3, PSCA, COL28A1, SOWAHA, CTHRC1, HBEGF, LPIN1, STOX2, PRSS12, PIP4K2B, ATP8A2, IFITM3, ANXA8, MAGEA4, CELF3, TMEM37, AP1S2, CLIC4, RIMS3, EPN3, KIT, PKD1L1, ZNRF3, NUDT4, DKK3, ALDH1A1, RECK, ANKDD1A, EXT1, TOB1, FREM2, THSD4, ALDH3B1, ASXL1, CLTRN, VCL, DNAAF1, RIGI, FYN, DTNA, GPR137C, ELAVL2, IL1B, PLXND1, SLCO3A1, GRAMD2A, PTHLH, PLSCR3, ADD2, MEGF6, SHOC2, ARFGEF3, MVP, ZFP57, UPK1A, IFT27, ZNF608, LUZP1, CDC42EP3, NRG2, C22orf23, MAP7D1, POLN, UNC13B, LAMA2, CSNK2A2, ERBB3, DIPK1A, FOXP1, ETV4, PLD1, IFI44, CAVIN3, CNP, CCNB3, CFI, PATZ1, CTSC, GLS, ATP6V1E2, WWC3, APOC1, RET, ACTN1, TM7SF2, GPD1L, MEX3B, PNPLA7, RHOB, HECTD2, SEL1L3, AKR1B10, VGLL3, RSAD2, EBF4, LRRC73, FBN2, LONRF2, ADAMTS9, GPRC5C, ARHGAP21, ZBTB38, SORCS2, LHFPL6, EOGT, CAMP, PPM1D, ABCG1, S1PR2, SNAI1, RGS20, FAM241A, TEX22, SGPP2, LAT2, CHI3L1, ITPRID2, FKBP9, HPX, DEK, LRRK1, C2orf72, ANLN, ITGA6, WNT6, SPARC, CCDC50, IMPG2, GAL3ST4, ERAP1, DOP1B, GPNMB, AMOTL1, SLC4A8, TTLL9, TCEANC, RBMS2, SDHAF3, ACOX2, HCAR2, PROS1, ARL4C, SLC24A3, EMILIN2, KCNH1, GPR19, CATSPER3, KCNE4, OAF, TOX2, PCMTD2, DPYSL3, SLC2A12, TNS2, MAGED2, KRT6A, ADPRH, NRCAM, DIAPH2, HLA-F, RCAN2, PIMREG, MYRFL, SLC39A2, TRIM29, ABCD1, PATL2, ASCL2, BMP7, TNFRSF6B, SESN3, RAB30, SAXO2, PWWP3B, PYGO1, TMEM171, TRIM7, RMND5B, SFXN2, MAP4K4, FBLIM1, ATP6V0E2, EPHA2, SRCIN1, FXYD5, ADGRF4, RCN1, TRIM5, GABARAPL1, PHOSPHO1, MYL12A, RASSF4, KCP, CYP2B6, PALM2AKAP2, RAB37, PI3, CD14, ICA1, BOLA1, MBNL2, LNX1, SDR16C5, POTEE, DSCAML1, RASSF2, NAMPT, APP, SLC25A18, ENPP3, BRI3, ATP6V1G2, CNTFR, SYT7, SERHL2, DZIP1, DSC3, ANXA6, DYNLRB2, AFAP1, ADAMTS7, CXXC5, HS6ST3, ZNF517, RPS6KB1, FSCN1, UBD, CHMP1B, TINAGL1, GAS6, PADI1, PLIN2, GPR143, HLA-A, HRNR, PLCXD2, STRA6, SYDE1, ALPG, HOXC6, ELAPOR1, AKR1C2, NCEH1, STK32B, SLC18B1, MME, LPAR5, AKR1C1, MUC5B, CP, VASH1, CPLX3, KIF3A, KLK7, SGK1, NDFIP2, HEATR6, MBP, PLEKHF2, THRSP, PHGDH, CHST8, NEDD9, LGR6, TMEM176B, IL15, SYT13, MYO10, MCCC2, AOPEP, PXDN, SYCP2, LRIG3, CASP8, CASKIN1, CDKN2B, ETV6, SERPINE2, NHERF1, PSMB8, CDKL1, SH3D19, ARNT2, TNC, UCHL1, SERPINB1, ITGA3, FZD5, TNFSF13, PTK7, COL8A1, OXTR, SYT11, B3GNT5, BIRC2, EPGN, HMGCS2, LLGL2, HOMER3, FAM234B, TMEM134, NME1-NME2, SLC9A6, AXL, OTUD7A, MUC2, C1S, CHRNB1, ESR1, HPSE, LRP1, PTPN14, ANKRD30B, PIWIL4, GXYLT2, TPPP3, FHL1, SOS1, SEMA7A, APBB2, HSPG2, EID3, RAPGEFL1, IFIT5, ENG, LVRN, CXCL16, PJA1, OSBPL3, COX6B2, TMSB15A, LCP1, POC1B, ZNF233, NCAM2, SLC25A29, LY6D, SHISA2, KRT13, PDGFC, TOX3, MNX1, ERBB4, PTGER3, GSTP1, ERRFI1, EXTL3, SLIT1, FKBP4, FDX1, APLP1, ARSI, PLEKHF1, FAP, IRF9, SPATC1, FGF11, PAQR6, KAT7, XYLT2, PLEKHA2, SLC10A5, TTBK1, MEIOC, ETV7, NMI, COL16A1, KLHL29, ITGB1, ADGRV1, SLC23A2, CLTC, ANKRD33B, FNDC3B, BACH1, ARSG, ACOT2, SH3RF3, CDH11, GNAI1, ARHGAP29, COPS9, C1QTNF1, LRRC24, ZNF532, OSMR, ZNF862, MYO1E, JOSD1, POPDC3, POU5F1, CCDC78, IL22RA1, ARHGAP33, SPEF1, SAMD5, MEAK7, PBX1, GLIPR2, TUT4, IFI27, HMGA2, EVA1A, ADGRB1, ACOT11, SEMA3A, VIM, UBASH3B, P3H2, CTSS, MAB21L3, PDE6A, KLHL41, TSPAN2, ABAT, ERAP2, MUC5AC, SOX15, SLC39A14, PDZK1IP1, ACSL5, UGT1A1, JCAD, TMEM132E, DENND2A, NWD1, PITPNM3, SLC1A4, CLCF1, APOBEC3G, POPDC1, ITGBL1, STING1, MMP7, MIA, GJC1, RIMS1, BGN, ELP2, LUM, GJA9, SPTBN4, PCDHB4, SPTSSB, ADAMTS6, SLC10A3, EFEMP1, CPE, SLC34A3, TBX3, ADCY5, C1QTNF2, LYPD5, VEGFC, PCOLCE2, TMEM51, ABCC6, SH3BGRL3, TF, RHCG, APOL3, C21orf91, SERPINA1, HES2, ADAM23, RAB7B, PRKAA1, PRR5L, NFIX, RASGRP3, TNFAIP3, ARHGAP31, CEBPB, LCN12, MYO1G, FAT2, FAM131C, NOXA1, NCCRP1, PCGF2, CYGB, CA12, MPP1, CCDC88A, ZBTB32, MT1E, PRICKLE2, CPA4, OXER1, KLK10, ACSL4, HRK, EGR2, SUN2, CALD1, A2ML1, PARP8, ADAMTS15, ATP1B3, PUM3, HSPB8, MAGIX, DNALI1, TFF3, EPHB6, PRR22, TWSG1, FLNC, ANXA9, H2AJ, GRAMD1B, PROCR, TYMP, NUDT17, SVEP1, GADD45A, TAP2, MOB3B, SLC37A2, MOXD1, TLR6, AMZ1, SCGB2A2, SERPINI1, CCDC9B, RIN3, PIM1, KCNMB4, COTL1, WNT3, RAI14, S100A4, DMBT1, COL4A3, HERC6, CCDC80, PCDHA13, SRD5A1, CHST3, TP53INP1, SLC40A1, CAPN14, UBE2L6, APPBP2, CASTOR1, CARMIL2, MCAM, HOXA11, FN1, CXCL5, BACE2, CCDC183, CRIP1, SH3GLB2, HEG1, MAN1C1, C9orf152, FBXL13, SCEL, RAB26, CST6, HLA-DOB, GLT8D2, TSPAN6, PTTG1IP, MID1, PSORS1C1, ALDH6A1, ACACB, HGD, ARC, IL34, MXRA8, RIPK4, DMD, DNAI1, TRIM6, SMIM1, GRAMD2B, USP25, CALB1, DHX40, TMEM145, PCDH18, DSC2, ANK1, LPCAT2, TRIP13, DZIP1L, PRTFDC1, TLR2, PARP12, MAP7D2, TRIM71, SIK1, FRRS1, RAB6C, SLC1A2, WNT5B, IFT140, LGALS3BP, MTMR7, TRAF5, PABIR3, PLCL2, MYH15, CDH3, CA5B, CRABP1, NABP1, RASEF, TLR1, LBH, LEO1, TTC7A, PARP9, TMEM92, TLCD3B, INKA1, IFI16, AKAP12, IGDCC3, TCEAL9, CEACAM5, TMBIM1, PPFIBP2, SRGAP2C, CSGALNACT1, PSMB9, ARHGAP23, CISD3, PPP1R14C, AMN1, BAG2, DEPP1, SAA2, NCOA7, AGR2, THEMIS2, NPDC1, COL4A1, NXN, TAF4B, TGM1, RCSD1, TRIM2, SDHD, VPS37D, FOXC1, ARHGAP18, DDIT4L, CORO6, UBE2E3, MAPT, SLC9A2, SAMD9L, RAB3A, KLHDC7A, TMEM191B, MAMDC2, ASCC1, GALNT6, DENND2C, AQP1, IGF2BP2, SH3RF2, PCSK5, TPX2, PARP4, CYP46A1, ADAM12, SH2D5, SUPT4H1, CLEC3A, SLC31A2, BPIFB1, ZSCAN12, DPYSL2, ADAMTSL4, SFN, CIMAP3, CRIM1, HAPLN3, DLX2, TPST1, SIRPB1, CHST7, SEC16B, IFIH1, CEBPD, IQANK1, XDH, IRX6, INPP1, GCLM, TNFRSF10D, TBC1D2, SPOCK1, SYAP1, FRAT1, MYRF, P4HTM, MDM4, RTEL1, TMEM154, CD38, SEC14L5, PLIN1, GRIN2D, MEF2C, RAB12, CCDC149, CAPN9, ZNF546, IL20RB, ST8SIA1, ABHD11, TGFB2, NCALD, SSTR2, MCF2L2, RAB31, CACNA2D2, YBX3, ETV5, LIMK1, GHR, TM4SF1, CEP192, PINK1, ANKRD34A, CCDC169, TMPRSS11E, TUBB8, ALDH1L2, VPS28, ANXA2, FRS2, MMP2, TMEM217, CLDN1, CACNB4, PPP2R3A, CMBL, UXS1, STMND1, EDN2, BTN3A1, CUEDC1, CWC25, GNA15, DST, MACROD2, PEG3, FIGN, RGS11, PLS3, LRATD2, IGSF9B, CACNA1A, LAMB3, NDC80, ALDH1A3, FERMT2, MISP3, LRRC56, BAMBI, CIITA, SSBP2, SLC25A16, GREM1, PPP1R18, RGL1, ACSM1, LRP4, KIRREL3, C5AR2, HRH1, ACVR1, NOG, MFGE8, RORA, APOBEC3C, PARP14, INHBA, PKD1L2, MINDY1, AASS, DNASE1L2, PTPRB, UBA7, CXCL8, PXDC1, FBLN1, IFNAR2, HSPBAP1, EIF4E3, SPATA46, ZEB1, RARRES1, TMEM123, FKBP1A, PIGL, SH3PXD2B, PRICKLE1, ALPP, ZNF799, CECR2, GBP4, TSPAN18, MUC4, CLBA1, RARA, AEBP1, CLDN3, PRDM1, ISOC1, STXBP5L, SCUBE3, PIERCE1, KCTD6, STC2, GJB2, TLR3, SPON1, CRACR2A, CDK6, EFHD2, PCDH7, WLS, SEMA5B, EPHB1, GOLIM4, BAIAP2L2, KAZALD1, STAT5A, TYMS, DRC3, CCDC18, PIK3AP1, SCHIP1, MUC20, PMVK, CAPN8, COL4A6, NKX1-2, ST8SIA6, ALOX5, USP32, LYNX1, WIPF3, STAT4, PELI2, LRG1, PRR36, ZNF467, CMTM3, DEPTOR, COLGALT1, ABCA2, IFIT2, LYN, LCK, UQCRQ, TMEM39B, RBM20, PTPRR, EPSTI1, SLC44A4, ACVR1C, PTAFR, MYD88, SACS, LMCD1, RND3, DSCAM, CTH, ARL14, SLC16A6, MSI2, PPP4R1, IFITM10, SIGIRR, HID1, FAM3C, ZNF491, COLEC12, FRAS1, KIF12, DPP4, H2AC20, SBK1, LANCL3, GADD45G, ASIC3, AHNAK2, ARAP3, HOXA2, CCDC71L, ZFP2, BIN1, TBC1D30, TNF, HMGN4, PLOD2, PRXL2C, CCN2, SRMS, KRT16, TLCD3A, TMEM175, SPOCK2, PRSS16, VWA7, NEMP2, TESMIN, NOVA1, SLC43A3, ATP5MJ, SLC2A10, NPY4R, CXCL14, SERPINE1, TOM1L1, TIMP2, ARHGAP22, COL5A2, RABEP1, CDH5, GCNT2, MAP1A, CEBPA, TJP3, RPL23, DSE, FOXO1, SRGN, GARIN5A, LEMD1, RAB42, CCDC82, FAIM2, DPY19L3, PIK3CD, MYEF2, GSDMC, IL36R, ERLIN2, HIC1, KLF5, MDFI, ATF3, PLAC8, PSAT1, YES1, LIMS2, P2RY1, ODC1, GALNT16, LARGE1, CD68, DOK7, EDIL3, SHFL, POU2AF1, RDH10, SMYD3, ACE2, FMNL2, MSANTD3-TMEFF1, PHF21B, ATP7B, NALCN, NOXO1, CELSR3, SERPING1, ASB8, TAP1, PM20D2, PSPH, CACNA1H, OSBPL1A, GREB1, DSG2, GPR160, HPCAL1, CXXC4, GRIN1, GLIPR1, BMAL2, MAGEA2B, RALGPS1, PPP1R3D, ZNF438, CALCOCO2, HOXA10, SHISAL1, ZNF84, HOXA9, LRP3, BTN3A3, MKS1, KCNC1, HLA-C, EGLN2, HMGA1, THTPA, NUDT16L1, BBS5, FOXQ1, DPYD, TBCK, IFFO2, TAPBP, SRI, NFAM1, FHL3, CASP1, ZNF541, MOAP1, SOAT1, VSIR, SERPINB8, MT2A, CCDC160, RBMS1, CISH, SLC8A1, LIMD2, PPP1R14D, CLDN11, CRISPLD2, PGF, ANKRD13D, PTGIS, TNIP1, HTATIP2, INHBE, EPS8L1, HRC, MRPL27, EHBP1, TUBD1, DEGS2, MYPN, PCDHA3, GBP1, SAMD14, CACNG1, ATG16L2, MYB, GAS1, LRRC8C, LIN7A, ALDH3B2, SORBS1, KRT9, C1GALT1, D2HGDH, BBOF1, ACADSB, ADRB2, MALL, FLG, TMPRSS6, LRP2, ADORA2B, PRR15L, THY1, CIRBP, AIFM2, COL13A1, ARHGEF4, CA13, PTPRCAP, RANGRF, TUBB6, HOXA1, BNIPL, B2M, CHST14, GP6, ETV1, RMND1, STK17A, COLGALT2, SLC16A3, NNMT, MEGF9, ADAM19, SKA2, FYB2, GLYATL2, B4GALNT2, ADAMTS3, SYT1, TBC1D9, CPS1, IRX5, C14orf132, FZD4, RASIP1, XK, CNTNAP3, RNF145, RELB, TMEM150C, ARHGAP39, IL4R, C3, JPH2, TGM3, PPARA, KLHDC7B, CES1, HES6, KLK6, SLC7A7, APOL1, SPATA6, GRM4, PRRT2, ABO, NID1, F3, TMEM121, VANGL2, GPR3, CACFD1, CGB7, TUBA4A, SVIL, MRC2, BMP2, GALNT2, HYCC1, S100A13, EVI2B, CALB2, ARX, RTP4, LCA5L, MYO7B, LPAR3, STRIP2, PROSER2, SAMD9, RBM7, FBXW10, ENDOD1, PLXNA1, AKT3, RAI2, NOXRED1, LTBP3, TEAD1, NFIL3, MZB1, CLCN4, RAD51C, CAV1, APC2, CDRT4, PDCD4, STARD10, ANKLE1, ZFP14, PSIP1, GRPR, SARDH, FAM43A, FNDC4, GALNT5, LARP6, ITGA10, IL10RB, ROR1, GLIS3, POTEF, IGFBP4, FAM184B, PAPLN, MCF2L, ETFBKMT, KCNN4, IRAK3, DUOX1, PSMB10, CSPG4, DIO2, MSANTD3, SYCP3, LAMA4, GPX8, GRIK4, JRKL, EXOC6, SMIM5, SLC7A2, SLC38A5, CCDC125, HOXB2, GSDME, PLPP3, NEXN, SAV1, FOXD4, NPC1, TTC39A, C18orf32, SLC6A9, GFOD1, NRROS, GRIK3, DCBLD2, SLC25A37, RHOH, EMP1, APOD, SYT15, GPRIN3, GPRC5B, LGALS8, PAM, HIVEP2, GPR68, MTCL1, HFE, IZUMO4, ABCC11, IGFBP3, TMEM229B, STAT1, FAM151B, IL2RG, REXO2, LDHA, PLXNA2, ERGIC1, TBC1D1, LMO2, CNTNAP3B, CSRP2, HLA-E, EXT2, SYCE3, LOXL2, ETNK2, HTRA1, TFPI2, RHPN1, CFH, C1orf116, ZBTB42, GFPT2, TRIM22, LIPA, TMEM184A, ERO1A, YPEL3, ITGA5, TACSTD2, ZNF552, GNA14, APOBEC3F, PROC, TNFRSF11A, RAET1E, IRS2, MYO15B, HOXA3, TMEM86A, CAVIN1, SIK3, MET, DSG3, ANPEP, LRTOMT, TSPAN13, LRRC10B, LOX, STMN3, STRC, PDLIM1, TRIM3, TRIM31, SPATA6L, ARHGEF26, C4A, GRK5, B4GALT5, FOXD4L5, NME5, IL32, MMP16, LGALS9, DDX60L, CD44, TOR4A, SLC16A1, SIRPA, HAS3, ENPP1, GSE1, NLRP1, NR2E3, UPP1, SLC26A1, PAQR7, MFNG, CATSPER1, CLEC7A, ST3GAL5, CEP15, DALRD3, MRTFA, DENND6B, SLC1A3, CXCL12, ITPR1, ITIH6, PPP1R16A, RGS16, TGFBI, ITGA4, TNFSF9, CCDC159, NEFH, TGIF1, RASSF5, TMOD1, EEIG2, SH3BP1, CDSN, BCAS4, SCCPDH, CSAD, NUCB2, NMB, XBP1, ASTN2, RAB39B, CAB39L, CCL5, ITGA1, COL4A4, RPH3AL, INTS2, PTGER2, SMIM14, IFI35, ARL3, IGFBP7, RSPH1, SLC39A6, DCBLD1, ITPRIP, MLKL, OAS1, NGFR, MKX, ANKRD24, REM2, GPC3, PHB1, REEP6, FUT4, SUGCT, LAMP3, UGDH, ZNF703, ACSS1, SNAPC1, CDCP1, RIPOR3, HSFX1, NRP2, TFF1, TNFRSF1B, RHBDL2, SLC9B1, RNF208, KLHDC9, RIBC1, ADCY7, TTLL4, ZNF488, GPRIN2, VCAN, LMF1, PTCH1, GABRD, PARVA, KCND3, ITGB2, DNAH7, RAG1, IFRD1, NAV2, NAB1, ERFE, JAG1, CPZ, TBL1X, ZEB2, ADAMTS12, FOXP3, RMDN2, TRAF3IP3, CSTA, NPEPL1, PSD, CLSTN2, PTGS2, CMTM6, TTC22, BRF2, SH3TC2, FOSL1, ANXA3, THBS1, TRIM37, NUDT12, TAF1D, RALBP1, KLK8, CPVL, UNC5C, SOCS5, SHOX2, IDUA, MTMR2, IL1RAP, PLA2G4A, SCAMP5, CLSTN1, SELENOP, ITM2C, EPHB2, EVL, S100A8, CTTNBP2, MPRIP, OASL, LRRC8D, GNAL, HERC5, KIF7, LZTS3, COL6A2, TARS3, TRMT9B, S100A3, LRRC26, GPR87, RRAS2, FHOD3, ELL3, TNFAIP8, ROBO3, KDM4D, GAMT, IL23A, TIAM2, DHRS3, CSF1R, P2RX2, IGFBP6, FYB1, RUNX3, NKD2, PCP2, FGD5, CPNE8, CNTNAP2, MED13L, PCDHA6, PTRH2, SHC3, NEURL3, EIF5A2, TXNRD1, TRIQK, CAMK2B, PIGR, ATP5MC1, IGFBP2, AAK1, PRR5-ARHGAP8, LGI4, LAMC2, CD274, IRAK1, HCN3, RAET1G, SPTB, FOXD4L1, SLC35B1, PPP1R15A, EOLA1, SPRED3, SLC34A2, RNASE1, ALDH3A1, KRT14, ETS2, SPIN2A, P3H1, AKR1B1, CAV2, STAC, CPLX1, PTGES, RRBP1, DNAJB4, USB1, ADM, ADAM8, BANK1, EIF2AK2, PTPRN2, TECTA, LSR, IL27RA, UAP1L1, CLIP4, P4HA3, ALDH1L1, MOCOS, SLC35A1, NT5E, STAC2, H4C8, ELF4, GDA, MSN, SUPT3H, CCDC33, FGFBP1, MAP3K14, IFI6, CXCL1, DNER, EMX1, CATSPERG, DAPP1, FGF2, FOXA1, PIERCE2, TENT5C, TTC6, TRIM47, TCF7, GARNL3, IGF2BP3, MYOM1, AFAP1L1, NEK5, FGF22, SNAI2, BICC1, GFRA1, PELI1, ADAMTS1, FAM222A, EPHA7, CREB3L1, PTPN2, FBXL22, MLLT6, TCTN1, MCTP1, CRYAB, STEAP4, CALU, UPF3B, RIMKLA, OPTN, NID2, HOXC8, CYSRT1, PLAT, IGFL1, IL17REL, ARPC1B, DTX3L, PPP1R3F, HCN2, MMP17, IFITM1, LYRM9, ANGPT1, RAC2, AKR1B15, AKR7A3, PALD1, ITGA2, VOPP1, F7, CHRM3, ELOVL2, CAPN1, YEATS2, PLSCR4, STAMBPL1, TPST2, CRAT, MTERF2, HEPHL1, ADCY3, SYP, NAT1, NPY1R, SPART, PAX6, CGAS, MMP9, WDR90, LCN2, IL18R1, EVA1C, LRIG1, INPP5J, KLK5, PSAP, ADGRE5, PTPN12, DNAI7, H4C16, IL18, FGD6, TEX14, ACP7, SHC2, NLRC5, HSD17B1, ANKH, CFD, MLPH, KLHL5, LRRC31, OLFM1, MMP14, MICAL2, IKZF3, SLC35G2, SIDT1, EPB41L5, STYK1, F2RL1, TFEB, KISS1, CXCL10, PLCD1, CCNA1, DLK2, TCN2, ZMAT1, TAFA2, SACK1A, SEMA6A, STPG3, CDH2, GJB5, MYADML2, FMOD, FAM171A1, TMEM38A, CMTM7, CA9, COX6C, NR3C1, FUT3, ZMAT4, SPEF2, PLAAT4, FSIP1, COL17A1, PLTP, SIGLEC15, RAB3D, ATL1, MT1X, TVP23C, BCAT1, CCNYL1, CYP27A1, TNFRSF21, EMP2, ETS1, CRLF3, PRODH, WWP1, FKBP14, ISG15, TMEM236, CYP24A1, MUC16, ULK1, LYPD1, PLSCR1, OLR1, NBEAL2, EML1, WNK4, SLPI, CHRD, ZNF217, CSF1, DACH1, ATP8B2, HTR7, SH2D2A, SH3KBP1, BIRC3, SV2A, AKT1, CCDC40, DNAH2, KIAA0825, BRSK2, EPHA10, PPM1K, METRN, SPTBN1, FAM174A, FBN1, ANKS1B, FBXW10B, ATP10D, KCNK6, GABRQ, ERP44, PDLIM4, SACK1D, ZSWIM4, CHI3L2, CHST11, TDRD12, OAS3, NME3, PDZK1, SFRP1, TRABD2A, IFIT3, ICAM1, CMIP, KRTAP5-2, KRT17, BLACAT1, MGAT3, MMP28, MAML2, PDE1C, EFEMP2, RFLNB, FERMT1, CBL, GPR161, CARD16, SFMBT2, CPED1, LAMA3, CASP4, CFAP157, SNF8, IFNGR1, CASP10, SOWAHD, CCDC30, SUSD1, LY6K, NOTUM, BAIAP2L1, MDFIC, GPR37L1, ECE1, IL15RA, ARHGAP42, FHAD1, TGM2, PTGFRN, LRAT, CLIC5, ATP8A1, EGFR, CARD6, LDLRAD1, RSAD1, DACT1, DBNDD1, NR2F1, MCFD2, KLF7, LINGO1, FES, CCDC170, KLHL21, ABCA3, HOXC5, ZNF165, COL9A3, FAM78B, PODXL, KIF3C, RAB11FIP1, ST6GALNAC5, SLC16A4, SCN5A, MELTF, PVR, CD59, RUMY2, NLRC3, S100A1, SOX7
Column: cir-22-0283_supplementary_tables_suppst1-st16.xlsx-Supplementary_Table_12-Gene
Caption: Supplementary Tables S1-S16  Click here for additional data file

Paper: PMC10236149 (part 5 of 5)
